Paper: PMC7183340
Source: Rummagene, which extracts columns of genes from supplementary tables. Genes are given as human symbols even where the study used another organism, and not in the table's order.

Column: imcrj-13-123.nxml--Gene; imcrj-13-123.nxml--Gene_Name
Caption: the allele coverage, allele ratio and frequency, p-value, and Phred score are shown in **Table 4**  Quality of DNA Sequencing on Ion Proton for the ACP TumorIDH1CTNNB1PIK3CAFGFR3PDGFRAKDRCSF1RAPCEGFRMETRETFLT3TP53JAK3
Genes (14): CSF1R JAK3 PDGFRA CTNNB1 PIK3CA EGFR FGFR3 RET APC MET KDR TP53 FLT3 IDH1
